Paper: PMC8178406
Gene lists read by software from the paper's tables and supplementary files (Rummagene). Names were converted to human gene symbols, whatever the organism studied; row order is not kept.

Column: 41598_2021_91214_MOESM3_ESM.xlsx-Sheet1-Supplemental_Table_4_Cell_type_enriched_genes_in_NF_heart_tissue_defined_by_snRNA-Seq
Caption: cardiac cell type in the single nucleus RNA-Seq dataset are shown in Supplemental Table **4**  Supplementary Information 3
Genes (2168): ISYNA1, TET3, CADM1, CACNB2, MT1X, SP4, GATA4, JHY, CCT5, PPP3CA, PKP2, MLF1, CRACR2A, AGAP1, COL3A1, RUNX1, TNNT1, FHL2, AFF3, ADGRG6, HIP1, CASQ2, PRIMA1, SIPA1L2, JAKMIP1, SCN5A, TSPAN11, ZNF385D, CD44, PCSK2, TMCC3, STEAP1B, RBMS3, TTC39C, LIPA, CCDC88A, ARHGAP31, EMC10, GREB1L, RCOR1, ERBB3, CBL, FYN, UST, F8, CD4, TLE4, RFTN2, TMOD2, DGLUCY, PLXNA2, IGFBP5, IGSF21, CAB39, PKNOX2, APBA2, PPP1R9A, AP2A2, PDGFB, RAP1A, MIS18BP1, ARHGEF28, DACH1, SMARCA2, GAS1, ROCK1, COL1A2, CNTNAP3B, WARS1, DOCK9, WASHC4, NALCN, SLC35F1, PATJ, ARID4B, ATP1A2, FBN2, TMEM108, CC2D1B, PDE4B, MN1, FAM110B, BST2, TET2, RESF1, LYPD6, SMYD1, MID1, SKIL, RNF13, ANXA1, GAS2L3, PAG1, DCLK1, HYAL2, STK32A, PECAM1, PTPRB, FGF12, PLAUR, AEBP1, MACROD2, CCDC88B, MYOCD, TRPM3, ENG, CPVL, RRBP1, KIF2A, MAP3K20, ETV5, TMSB10, NPNT, ACACB, JADE1, FCMR, SHE, EPB41L2, MEOX2, PRRG4, ANKS1B, CTTNBP2NL, FGF7, LILRB3, SLC27A6, ST6GALNAC3, PRTG, TRIM14, PRKCB, KIRREL3, BMP2K, PLCH1, TNRC6B, LITAF, BAZ1A, JAK1, IQGAP2, CAMK2D, FGF13, GPCPD1, NOP14, AKAP7, TC2N, FBLN5, TSPAN18, EYA4, MRAS, GPHN, P2RY8, COL8A1, PDK4, NBEAL2, CD226, KLF7, CCDC88C, E2F3, DENND5B, ST8SIA6, ANTXR1, MAN1A1, VIT, KCNE1, VCL, GPRIN3, AOPEP, DIPK1A, CD6, PCDH17, MSRB3, RUNX3, ABR, SELENOP, IGF1, FRMD5, ITGA9, VEGFA, EHBP1, CMIP, CTSC, RHBDF2, SIGIRR, WDR26, NR3C1, ADGRG1, CD82, COL6A1, PPP1R3A, CYYR1, CREB3L2, COL5A1, OSTF1, MXRA8, LRCH1, PPARGC1A, SYNRG, SLC22A23, CSPG4, HS6ST3, CMSS1, SHTN1, ZFP36, ANO2, LARGE1, ARHGAP21, CD9, STON2, SH3PXD2B, GCNT2, IFI27, RILPL1, HMGCLL1, DNAJC5, PAMR1, FOXO1, DES, RNF220, CACNA2D3, CSF3R, THSD4, IL1RAPL1, ARHGEF1, NLGN1, FAR2, WDFY2, S1PR1, WWP1, RELN, PEBP4, PML, MYPN, SLC44A2, GFOD1, CHADL, RREB1, NAIP, MPRIP, ASB15, AIF1L, VSIG4, NR2F2, POLR3G, CDH19, CA4, SMCHD1, EVA1C, STXBP4, SVIL, COL12A1, EEPD1, MARCHF1, ARHGEF7, NID2, DTWD2, TAOK3, CNOT6L, CPAMD8, GRB2, KIAA1755, NCF1, MEF2C, CMTM8, HSPG2, KLHL31, TPK1, ASB18, TM4SF1, OSMR, SEPTIN11, MYH9, LRP1, MCUB, TMEM164, VPS13C, TMSB4X, SYTL2, TNS3, SHROOM3, AGO4, ZAP70, ST6GAL1, ID3, PTGDR, APC2, PRKG1, TMTC1, FGD2, B4GALNT3, ARHGAP29, TPTEP2-CSNK1E, PFKFB2, RPL34, PLN, CHST11, ADAMTS5, ADGRE5, PDE1C, CR1, AKAP6, IL7R, ATP6V0A1, RPL13, ABCA9, TNNI3, PYHIN1, CD2, TCF7L2, ANXA2, TBX18, USP13, MFSD1, CHD7, MYL7, HADHB, MSN, ANO1, ADAMTS19, TSHZ2, PKP4, ADAM28, TNFAIP8, SORL1, ABCB1, DUSP16, FLI1, TRAPPC10, BHLHE40, NBEA, DDR2, COL5A2, SNX29, EIF4G3, SLIT3, MICAL3, MARK2, GARRE1, NFIA, TRIM55, COL24A1, GATAD2A, NOX4, LYN, TK2, AHNAK, TSC22D1, ITGA7, MBNL1, EFNB2, MT1M, ST3GAL6, IKZF1, CRISPLD2, RALYL, UAP1, PDE4DIP, TBX3, ZBTB46, IL18, EPB41L3, NPL, PFN1, NR5A2, SERPINE2, FXYD3, IFNGR2, ALPK2, CNP, COX4I2, PLXND1, HUS1, TTC28, BACH2, TMEM38B, TEK, COL4A3, FHIT, USP54, SESTD1, PHACTR1, LHFPL2, AIG1, LIN7A, SH3BP2, FKBP5, PARD3, GOT1, PHACTR4, ZNRF2, NFIB, KYNU, TTYH3, SLC4A4, FBN1, KCND3, GAB1, SPAAR, NGFR, RFTN1, ERBB4, SRGAP2C, STOM, OTUD7B, MBOAT2, ARHGAP42, DISC1, PHLPP1, LRRC7, JAG2, TSC22D3, AFG3L2, LIMCH1, C2CD2, GJA1, PLCXD3, CYTH4, IPMK, IKZF3, ITPKB, PLEKHG1, DTNA, SPRY4, KCNB1, TNFAIP3, CD47, NCKAP1L, PGM5, CAP2, JDP2, CDH6, DGKB, CYTH1, RUNX2, SLC4A3, SEC24D, AFAP1L2, ANKRD28, ARRB1, VWF, CAB39L, ACTN2, NNT, SIPA1L1, CTTNBP2, FBXO32, PTPN18, NCOA7, NEURL1B, PPP1R1C, SEPTIN9, MOCS1, SCN4B, KALRN, NPPB, MPP3, TANC2, ARID5B, SLC15A3, SULF1, SLA, CEP128, AZGP1, DGKH, ANK2, PAK2, EMILIN2, PPP2R2B, PTK2B, DOCK10, DOCK2, POLR2F, PPP1R13L, ZNF160, ID1, TUBA1A, ITGAM, CNKSR3, LCP1, SPTLC2, CD37, MAML2, AP1S2, LGMN, CD55, PIK3C2A, BCR, SLC9A9, FSD2, ADRA1B, MYRIP, CCN2, SCARA3, HIGD1B, GLIS3, PDZRN3, GPM6B, EIF4E3, CMYA5, VWA1, CDH13, NFKBIZ, CHD9, MYLK3, FOXP2, NOTCH3, ECE1, CADPS2, SLC1A3, ADH1B, FIG4, AKR1C1, FREM1, MAP2K6, VIM, PRKCH, FN1, RETREG1, TBC1D14, FCHO2, ARHGAP10, ALDH1A2, GNAI2, ANO5, SYN3, SLITRK5, ARHGEF26, TRANK1, PLCB1, GRAP2, C3, PTPRJ, THBS4, CARD11, PBXIP1, RERG, ENDOD1, ARHGAP45, MYH14, EMP1, DNAAF9, SLC39A11, RIMS1, KANK1, MAML3, ZFP36L1, PAWR, TMEM273, SUCLG2, PTPN4, PMEPA1, PIK3CD, ARHGAP22, PIK3IP1, NCALD, SMYD2, NCAM2, CNTRL, NCOA3, IL32, MPP7, RPS3, ITGA2, GPAT3, GMPR, PTPN13, NKAIN3, RALGPS2, DYNLT1, SPRY1, TBX5, ERRFI1, SLC27A1, MYOM1, ERG, STARD9, CAMK4, ATL1, ADPRHL1, SEMA4D, SLIT2, ATRN, IFITM2, BIN3, CCM2L, HCLS1, SOBP, EPSTI1, VSTM4, CACNA1H, PAPPA, MS4A4A, SUMF1, CYBA, AFAP1, FCGR2B, TJP1, ATM, HES4, PDE1A, L1CAM, PCSK7, PRDM1, GJA4, ITGA6, FBXL7, PLEKHG3, RHOBTB3, PLSCR4, ESYT2, SLC35G2, CAMK2B, TPM1, COXFA4L2, DDB2, TRIM22, COL15A1, TMEM178B, MYOM2, ACTA2, IQCJ-SCHIP1, HOMER1, CLEC7A, CATSPERB, FRK, COL18A1, ANKRD33B, CFAP161, TPM2, IMPA2, CD36, S1PR4, HLA-E, CDKN1C, MYO1B, FGD4, CD34, FHIP1A, SNED1, ADAMTSL3, ASAP1, FRMD4B, HLA-DPB1, FXYD5, SLFN12L, FKBP15, UGGT2, NRAP, ATP8A1, UACA, GNAI1, C1QA, PALM, TMEM65, SLC7A6, CD53, REL, CD109, ICAM2, DNM3, FSTL3, PCNX1, MYOZ2, FMNL2, CAMK1D, TLE1, MYLK, CD74, WWTR1, SUN2, NBEAL1, ATF7IP2, PIM1, MCTP1, CFD, PAK1, TESPA1, MS4A4E, CD2AP, DIPK2B, PELI2, CEP112, WASF3, DTHD1, ZFP36L2, PCNX2, FCGRT, NRXN3, EML4, ATG7, SLC1A1, SYNDIG1, ASAP2, LRRC39, COTL1, STT3B, RAP1B, PDE3B, CTNND2, CST3, RCN3, FNBP1, PRRC2C, NRK, TRAF5, MYOM3, STAT4, ACO2, USP25, SMAD3, MKNK1, SLAMF6, ZNF710, POMT1, RNF144A, ZC3HAV1, GALNT15, KANK3, CAPZB, TRIM25, SPECC1, TMTC2, PRKCA, RAB8B, THEMIS, RAMP2, BLVRB, EXOC6, PTN, RASGEF1C, NRP2, AKNA, LRRTM3, EPHB4, SLC38A6, FOXP1, TMEM71, RASGRP1, WSB1, MGP, PLXNC1, RFX3, MCTP2, SNX10, APOD, SLF1, RALGAPA2, PCDH7, RBPJ, LGALS3, PALLD, NEBL, PTPRM, RPS2, PCOLCE2, PXDNL, XPR1, RNF130, TBX2, NFATC3, PHTF2, GLCCI1, LTB, CORO1A, STK10, LCLAT1, HIVEP2, CD38, DAB2IP, MATN2, FOS, RAPGEF2, ITPR1, KCTD12, GINS3, RGL3, LUM, KLF2, ST6GALNAC2, DGKE, KAT2B, TIE1, PLEKHA7, RNF24, COL6A3, MFSD6, NKTR, TMEM88, FBLN1, NLRP1, TCF7L1, PPM1K, ENPEP, ADCY5, ATXN1, QKI, RNF144B, SAMSN1, SEMA5B, KCNT2, TRIM54, DCN, RCAN2, PTPRZ1, RPS19, PTEN, AKAP12, CAMK2N1, CHSY3, ADAP2, GTF2IRD1, IL13RA1, CYB5R4, HECW2, GPR171, OGFRL1, COL4A2, SHANK3, PTGIS, ACAP2, RPL11, SH3BGRL, ATP10A, MYL2, IPCEF1, CLTCL1, FRMD3, KCNMB4, MYO10, ERAP2, PARVG, LCK, LEPROTL1, METTL2A, CD86, TAPBP, GPX3, SRGAP2, ACTA1, CORIN, ITGAL, BTNL9, KCNQ5, PACSIN2, ARAP3, ATOH8, ITSN1, GNA14, BCL2L1, RAPH1, SLC11A1, PRKD1, SORBS1, SIRPB2, VWC2, TMEM176B, PARP14, FLT1, LAPTM5, RAB27A, SETBP1, ASTN2, OLFML2A, HSP90AA1, PTH1R, SLC49A4, HLA-DRA, THOC3, FDPS, SLC25A21, KCNJ8, SRGAP1, PYGL, LILRB5, PLP1, EHD2, MYO1G, CEP126, CYBRD1, CDK17, PRKX, QSOX1, FCHSD2, RORA, DENND4A, CIITA, CRIM1, PRICKLE2, MAP2, NOTCH2, RASAL2, VPS13D, IGFBP7, MEF2A, FRMD4A, PLCL1, RNF152, RAB31, TMEM181, TRABD2B, REV3L, LAT, NRP1, RASA2, ANKRD2, DOCK8, ST8SIA4, SOX6, UBA2, FARP2, TECRL, NEXN, THBS2, KBTBD12, CYLD, KHDRBS2, ABLIM3, STK4, PIP4K2A, LDLRAD4, CTSS, PDGFD, GFRA1, CALD1, IFITM3, TNK2, MPPED2, IRAG1, NGF, THBS1, APOL3, RAPGEF4, CEBPD, EPB41, AP3B1, PARP15, LPAR6, EMB, USP15, MCAM, GASK1B, SPEG, CDK8, GNLY, CPD, ITGA4, CDH11, RPL41, ATF6, AUTS2, NAP1L4, PRMT2, SLC5A9, SASH1, PHACTR2, EFHD1, SFMBT2, ARHGAP30, SRPX2, EFNB1, ADARB1, ANGPT1, CTNNB1, SSBP4, STARD13, DNAJC6, NEDD9, TEAD4, ACOT11, RABGAP1L, CDC42SE2, RYR2, ANKRD11, GRIP2, ALCAM, SLFN5, HSPBAP1, ABCC9, ITGB2, MAP4, NLRC3, ANK3, FPR1, TBCD, PDE9A, MALT1, CLMN, KCNS3, EDNRA, EPB41L4A, MRC1, MYO18B, APBB2, PPP1R16B, MCOLN2, DAB1, CD7, SYNE2, CD300LG, CHODL, SLC38A1, SLAMF1, TRPS1, UGDH, KCNE4, AOX1, RIPOR3, PPARG, CENPP, MYO1E, SCN3A, FOXN2, RHOJ, DOCK4, INPP4B, MUC3A, KIAA1217, SLC6A1, MDH1, EGFR, UNC5C, MGAT4C, CARD8, AAK1, SP100, FLNC, MFN2, STAC, PPM1L, XKR6, SH3TC1, NAALADL2, PPP2R3B, CDC42BPA, DOCK5, POPDC2, LIMS2, CHST9, ADAMTS12, KAT6A, PDGFA, NRXN1, PBX4, FAT4, BICC1, CADM2, P2RY14, NEK10, TFRC, MBP, PTPN2, RPL3, TBC1D12, IGFBP2, XAF1, EZR, AQP7, PDGFRA, SPON2, TNRC18, RNASE1, PEAR1, RBM20, CASP10, CD3G, GPR155, SYK, CFH, TANK, AGFG1, SIDT1, POU2F2, ANKRD36C, STIM2, EGLN1, ADGRL3, CCDC170, RPSA, ROR1, SERPINE1, ADAMTS4, SYNE1, SARAF, FSTL1, RBM24, ADK, TBC1D4, TNNT3, APCDD1, FAM78A, GPR174, CSF2RA, NUAK1, MYCT1, MT2A, PODXL, SAT1, RPLP1, FHOD3, CDK19, F13A1, TOM1L2, KCTD1, PPP1R12B, PTPRC, C1QTNF1, SYTL4, CYP7B1, CAVIN1, OPHN1, UTRN, RASA1, PSTPIP2, SVEP1, COBL, SORCS1, SPRED1, HEYL, LRMDA, CXCR4, PLCL2, LMO7, SOX10, AGMO, CAV1, RPL13A, IL10RA, ELMO1, PDE2A, RASSF4, PRKAA2, SERPINB9, LYST, USP3, NCKAP5, ARL4C, CDIN1, PICALM, EPHA3, C1S, SP140, CD247, KIF16B, ADA2, REEP1, CPE, PALMD, ABHD17A, IQGAP1, DPYSL3, CDH2, TSPAN14, CLDN5, S100A4, PTPN9, RASGRP2, C5AR1, SHISA9, PREX2, AFAP1L1, SEPTIN7, MAMDC2, COLEC12, SAMHD1, SLC38A11, PLSCR1, FGF2, FILIP1, NOVA1, GRIN3A, MPZL3, TGFBR3, ABCA8, KIF13B, PTPN12, PCED1B, ESR1, LTBP4, KLHL24, SKAP2, DPY19L2, KLHL23, ANKRD12, KAZN, LRRC2, PTPRG, DIP2A, FCN3, NAE1, RGCC, LGI4, ATP8B4, PKIA, ELOVL2, ACTC1, RPL28, ETS2, CD93, CLMP, MAF, BMP5, VGLL3, GFPT2, CHRM2, VWA8, EBF2, PGAP1, CSRP1, PIEZO1, OBSCN, FMO2, LMBR1, PLCE1, GUCY1A1, PLXDC1, ADCY6, PDLIM5, INPP4A, SLMAP, PIP5K1B, COL4A4, BCL11A, PTPRS, CEP85L, GRK5, WASF2, GSAP, TOX, ADAMTS9, ALDH1A1, MMP16, DMD, LAMA4, COL6A2, RPS6KA3, PKN3, CYFIP2, TRAF3IP3, RBMS1, TYROBP, GGT5, ADRA1A, WDFY4, CD163, NLRC5, BNIP3L, DCLK2, SOCS5, SPON1, PPP1R14A, NCOR2, DMXL2, HLA-A, ENOX1, PTK2, RPS6KA2, CRLF1, TNFSF8, UBASH3B, GRIK3, KCNK5, ARHGAP32, PPARGC1B, PGGHG, STX7, PARP8, COL27A1, GCC2, TMEM144, C1QB, GZMA, ZHX3, ADIRF, AXL, MAL, S100B, RNF150, NMT2, LAMA2, SCN7A, COLGALT1, COBLL1, PCSK5, OTULINL, SLCO2B1, THEMIS2, RAP1GDS1, RHOB, ESAM, HTR7, SGCG, EEF1A1, MAPK4, CLSTN2, PIK3AP1, SNCA, DPYD, NDRG1, PLAGL1, MYBL1, CYTH3, LPCAT2, VAV3, SPOCK2, FNBP1L, RNF125, SNRPN, ARHGAP25, BTN3A2, KLHL29, CA8, CNGA1, LRRFIP2, NDRG3, COL5A3, EDNRB, MANBA, WIPF1, MOB1B, OGT, MGAT4A, MITF, CPEB3, MECOM, MDFIC, CYRIB, CASZ1, PTPRD, RGL1, VCAN, CYTIP, HMOX1, SPARC, ADCY7, C1QC, GRAMD1B, PDE5A, FGD3, SMC5, GALNT18, SRPX, MGST1, ELN, NHERF2, SERPING1, ACSM1, TXNDC9, SAMD12, APP, TGFBR2, NOTCH1, SGK3, MTMR6, CALCRL, HSPA12B, EFEMP1, SMAD6, TRIM63, WNK1, GNAQ, RGS5, BIRC3, ENPP1, SLC16A12, VOPP1, LMOD2, PIK3R5, GPR176, SMYD3, OSBPL3, FLNB, NFATC2, MCC, NOSTRIN, GABRB1, LMOD1, CCDC80, C11orf96, DCBLD1, YES1, FRYL, SLCO4A1, CTNNA3, CKMT2, DDIT4, SCN9A, CNTN4, TNFSF10, TMEM44, NTM, SLC2A13, CLEC12A, PELI1, ADGRL4, IL1R2, HDAC9, AFDN, EMCN, GAS2, PACRG, RAD51B, PRELID2, STK33, RALGDS, IKZF2, RAMP3, HECA, GLG1, RASSF2, ARHGEF3, NOVA2, ACSS3, LPL, MMP2, INSC, RNF213, TRDN, SLC5A1, ITK, MTSS1, FGD5, MAP3K1, ABCA10, MRC2, URI1, NEDD4, BIN2, HAS2, MYH6, CCDC141, NXN, USP36, LDB3, LPIN2, STK39, TNFRSF19, CYGB, SNRK, LRRK2, CD14, ARHGDIB, NCK2, AGAP2, RAPGEF1, TEC, ADGRE2, MAP1B, GNA13, DIAPH2, RTN4, PSAP, ROBO4, SWAP70, CSGALNACT2, SLC2A9, KLRD1, AGBL4, SEMA5A, STIM1, ALPK3, APOE, FRY, MTCL2, TBC1D9, KCNAB1, CCDC102B, CTSB, PTMS, ARRB2, SGCD, MPZL1, RABGAP1, HIPK1, PHLDB1, RAPGEF5, GLI3, GARNL3, USP28, BGN, ZNF423, PRKD3, SRGAP2B, KIRREL1, CTNNBIP1, ARHGEF17, MAST2, SNX2, SNX31, TNIK, ATP2A3, IL17RA, SEMA3C, CHL1, MYL9, PRNP, THUMPD1, SGK1, ST7, RPL3L, BAIAP2L2, MEGF9, CHST15, TMOD3, EBF3, SPOCK1, PRDM16, JAG1, NAB1, TENM4, IFI16, MERTK, ALOX5, PLIN5, LCP2, MAST4, GXYLT2, CLU, PLAT, CDC14A, TIMP1, TPO, NPAS3, RARB, TPD52, TRPM7, GJC1, CAVIN2, HLA-C, CPNE8, TMC6, KLHL5, TGFB1, SLC41A1, LYVE1, PAPSS2, ART3, RNF135, RIGI, FABP5, ENTREP1, MVB12B, ANKS1A, KIF21A, F2R, RASA3, SLC25A36, LRBA, KCNH8, TRAT1, VMP1, MATK, TMEM170B, FERMT2, PTBP3, PPP1R12A, SRL, TINAGL1, RPGR, SSBP2, MYO9B, SEC14L1, ST6GALNAC5, SIK3, PRXL2A, LNX1, FMN1, OSBPL10, BLNK, NCAM1, SPHKAP, MAN2A1, CCL5, BAIAP2L1, DPF3, COL28A1, TNFRSF1B, ZNF831, ADGRF5, MPEG1, XIRP2, PDE10A, PPP2R3A, SAMD4A, RASGRP3, JAK2, DUSP6, XPO6, CSDC2, RIPOR2, DOCK3, EFNA5, FAM114A1, MYO5A, KLF15, RPL37, DENND2A, CCM2, SLC12A2, GPRC5B, RRAD, ABCA1, SMAP2, MACROH2A1, ZBED4, SLC43A2, FTL, ZFHX3, TBXAS1, ABI3BP, CASP8, IGSF11, TMEM204, RCAN3, CACHD1, NCEH1, SIGLEC1, PLA2G5, SPP1, AOAH, PRAG1, ASB2, KCNAB2, NRG2, DPT, DEF6, SHISA6, ARHGAP15, LEF1, STK38, CMTM7, ADD1, NRN1, SH2B3, MLIP, RIN2, RASSF8, RYBP, SHC4, KLHL7, ICA1, MAPK10, USP32, BTG1, SRGN, SH3KBP1, HIPK2, FNDC3B, EML1, TPRG1, MAFB, FIGN, RASSF3, SEMA3B, CD69, FYB1, ZNF536, LHFPL6, HACD1, TLR2, CYSLTR2, TCF15, NFASC, PYGB, ADCY4, TRIQK, SEL1L3, CEP170, IGFBP4, EVL, IL1RAPL2, PRELP, ROBO1, FAM117B, ITM2A, MTUS2, BCO2, C1R, DGKA, ASAH1, MAP4K4, PHF12, HMCN1, TRERF1, LAMC1, STOX2, CASK, TBX20, CTDSPL, NNMT, SERINC5, EBF1, TMEM132B, FGF1, DENND3, DOCK7, PIK3C2B, PTPN7, TANC1, SPIDR, TIMP3, ADAM23, ARSB, RGS6, INPP5D, GRXCR2, CD3E, SORBS2, NAMPT, MFGE8, CDKN1B, HMCN2, EGFLAM, NID1, IFI44L, MAP3K8, GLIPR2, ME1, SLC9C1, SYTL3, HNMT, HSPB7, AGTR1, MS4A6A, TMEM117, CORO2B, ANXA3, RNF157, NABP1, CPEB4, MAOB, S100A6, HRH1, APBA1, GRIP1, MOXD1, SOX18, PAM, PITPNM2, TCF4, STRBP, CLEC2D, HLA-DRB1, ITGB8, LDB2, FPR3, BCL6, CPED1, GOLGA8B, JAM2, GAB2, SH3BGRL2, RPS27A, TFEC, CPM, BCL2, CRADD, GIMAP8, PLXDC2, TTN, ABTB3, SH3BP5, DOCK11, PDE3A, SH2D3C, TACC2, EPAS1, FHL5, RBM47, MAGI1, SFI1, MLEC, GUCY1A2, DENND1A, FAM174B, TXK, UVRAG, HELB, TLR1, QTMAN, ACSL1, HIF1A, BACH1, FYB2, SPNS2, SGMS1, ITGA1, ATF7IP, ELK3, DOCK1, KCNQ1, SH3PXD2A, WDFY3, LAPTM4B, KLF12, ERN1, CX3CL1, SPARCL1, ADGRL2, PKN1, WNK2, SPI1, MYH7B, CSGALNACT1, SEMA6D, CSK, SULF2, PREX1, PACS1, ZNF33B, ARHGAP18, AGT, C2CD5, DIAPH1, HLA-B, DIP2B, RUNDC3B, PID1, RGMA, MMRN2, GALNT17, FLT3, STK17B, COL4A1, TNXB, COL16A1, SHROOM4, SLC16A7, JAML, KCNMA1, ADGRD1, GRB10, MUSK, JARID2, PDCD4, DLC1, NLGN4X, HYCC1, TBC1D22A, PRKCQ, ENTPD1, THSD7A, COL1A1, STK17A, SYN2, TENM3, NFATC4, TMEM156, NOTCH4, STAB1, WDTC1, KCTD8, TNNT2, DAPK2, TTC39B, CDH5, EPHA7, JCAD, PDGFRB, SKAP1, RASIP1, TMC8, SLCO5A1, VAV1, IRAK3, ADCY3, ARHGEF15, SMOC2, RAP2B, GIMAP7, ABCC1, SLC19A2, SPTB, CADM4, SCARA5, NUMB, EPHA4, VEGFC, SLC25A13, ELOVL5, NECTIN3, CCSER1, SDCBP, JPH2, NIBAN1, ZNRF1, CRYBG1, RHOH, RASAL3, PDE8A, RBMS2, MAP2K1, PROX1, CCNY, HCK, SCML4, FRMD6, PLTP, DAAM2, KITLG, KIAA1671, SDC2, C7, PRKAG2, ATP2A2, PXDN, SLC8A1, ZSWIM6, ITPR2, FAM107B, WNT6, FBLN2, CD96, PTPRE, EXOG, PPP1R14C, PPP1R13B, LAMB1, ITGB1, CAPZA1, MGLL, THSD7B, ACTB, GPIHBP1, HSPA6, ACAP1, ETS1, RIN3, MYBPC3, NHS, ANXA6, GPAT2, SORCS2, TENM2, GRK2, DPYSL2, PLOD1, RDX, PFKFB3, ADGRB3, NEDD4L, LDLRAD3, KLHL2, APBB1IP, CD163L1, GULP1, PLCB2, MRTFB, AP1B1, A2M, ARHGAP44, SPATA6, ABCA6, GAS7, SNTB1, SOX5, PDE7A, ZEB1, ETV6, TMEM131L, DSCAML1, RBPMS, ACTR2, DGKG, HELZ, EXOC6B, ADARB2, RBFOX1, AKT3, LMO3, PITPNC1, MKLN1, CEMIP2, CCDC85A, GUCY1B1, CPNE4, AASS, ZEB2, ICAM3, PCSK6, EEIG2, NEGR1, BCL11B, CCDC92, SEMA4B, BMPR2, ARHGAP26, DLG2, CCDC68, CTSW, IGFBP3, PPP2R5C, GSE1, AQP1, TAFA5, HIF3A, ZNF366, BNC2, CTSZ, LIFR, ARAP2, MSR1, PSD3, RAPGEF3, PABPC1, ARHGAP6, XKR4, CLEC14A, BICDL1, GMDS, SLC4A7, TMED9, EPB41L1, TAMALIN, BTN3A1, MFAP5, ST8SIA1, NBPF19, ROCK2, TRPM2, NELL2, B2M, TCAF2, ANKRD44, SAMD3, SEPTIN6, CCBE1, GCNT1, TUBG2, EYA1, ITGB4, CENPI, ABLIM1, PODN, EXT1, APOLD1, ADIPOR2, SNRNP200, CELF1, TNFAIP2, UNC13B, PRSS23, CACNA1C, CARMIL1, TXLNB, NMRK2, RNF44, TPD52L1, NDRG2, ANKRD1, LPAR1, ATP2B1, LTBP2, TACC1, FABP4, MYO1D, TBC1D10C, KIAA1549, RNF149, DEPTOR, NLK, TSPAN5, PLA2G4A, BCAT1, OLFM1, SGIP1, HSPA12A, HTRA3, EPS8, ANKRD13D, PLPP1, TMEM116, OXNAD1, DYNC2H1, TFPI, CYRIA, RASGRF2, PHLDA3, GNG2, HERPUD1, TUT7, SEMA6A, STEAP4, EGFL7, TSPAN9, IL1RAP, PEAK1, GRK3, FAM20A, CES1, RCSD1, CADM3, LAIR1, PDE7B, FBXO40, ADAMTS2, IFI44, SERPINF1, DST, GALM, CCND3, MAPRE2, PRKN, WDPCP, RUBCNL, NKG7, CSF1R, DAPK1, FUT8, CYP2J2, NDRG4, RAMP1, MCF2L, GSN, XYLT1, IRS2, SH3RF1, CMKLR1, TMEM182, SLC16A3, LPP, HSDL2, KDR, SLC5A7, SUSD6, GRIK2, LY6E, DIO2, HEG1, RTN1, CADPS, DOCK6, NUP210, ADAM15, FAM162B, GCA, MYO1F, CLIC5, HERC1, GATA3, CD52, CHN1, KHDRBS3, SNX6, TGFBI, MYH7, PDGFC, ATP1B1, FOXN3, MEOX1, LY96, ACE2, COL21A1, FCGR2A, PLCB4, ACSM3, ZFYVE28, ESRRG, TWIST2, PTPN20, JAKMIP2, DTX3, PDZD2, TCF7, HOOK2, GALNT2, PTPN22, LGR4, LZTS1, HPCAL1, MGAT1, CERS6

Column: 41598_2021_91214_MOESM2_ESM.xlsx-Sheet1-Supplemental_Table_3_Heart-_and_subregion-enriched_gene_list
Caption: versus RA, and RV versus RA pairwise comparisons (Supplemental Methods and Supplemental Tables 2, **3**)  Supplementary Information 2
Genes (259): ART4, ERBB4, GRIK2, INMT, ZNF710, PRR32, PPP1R1C, EPHA5, DHODH, GJD2, GNB5, SMYD1, CPNE4, APLN, CHRNE, CDIN1, BMX, TRABD2B, ACADVL, FBLN1, SFRP5, HEY2, KCNMB2, FYB2, HBG2, SLC35F1, PDE10A, PTPN3, ACSS1, VTN, TMEM38A, SGSM1, DPYSL4, CDCA2, LCLAT1, ERICH5, PRKG2, GABRB3, LMAN1L, PAIP2B, MYH7B, ALAD, ANKRD2, CHL1, MZT2A, GRM8, TNNC1, APOBEC2, GJA3, NDRG4, PCDHGC5, ZNF385B, LBH, ADAMTSL2, SLC12A7, RNF175, IRX5, ASB10, VWDE, HSPB6, SBK2, EFEMP1, SMAD7, REC114, SPINK2, SVOP, PARP1, NAV1, SMIM1, KY, BMP10, ITLN1, RPL3L, HCN1, SPOCK1, ASB14, PKIA, NEB, MYOT, SYNPR, DUSP26, MYADML2, KCNK1, HYAL1, KCNJ2, UBE2QL1, NPPB, C17orf107, LPAR3, CIB2, CAMK1D, ADAMTS7, SHD, DHRS9, LSMEM2, F10, ULK4, TMEM116, L3MBTL4, OGDH, PERM1, GDF6, PPFIBP1, PFKP, DGKI, FAM163B, LRRN3, FHOD3, FGF18, MACROD1, SBK3, GRIN2C, ECH1, MYH7, GALNT17, MT-ATP8, NGFR, ADRA1A, CHST9, SULT1C4, ENO3, CLDN18, CPNE8, CRIP3, PLA2G2A, SLC7A11, IGSF1, DKK3, MCUB, MYL4, TUBA3E, NMNAT2, CACNA2D2, MZT2B, IDH2, TMT1B, NTN1, MYBPHL, NRAP, TPM3, CFAP61, RHOQ, LINGO1, HCN4, RHBDL3, SLIT3, HPR, SLN, SLC39A8, FGF11, PHLDB2, KBTBD12, LDHD, LGR6, PCDHGC4, OTOGL, INPP1, PLA2G12B, TRIM54, HAND1, PGBD5, PYGM, KCNJ3, ADRA2B, TNNI3, SCUBE3, XIRP2, PAM, SMAD6, TMEM65, PCDHGA1, GHRH, CPVL, ASTN2, STAT4, GCNT2, MYL2, MYL3, SMYD2, AKR1C1, RAPSN, TMEM272, SMIM10L2B, EYA1, GAL3ST3, LTC4S, DGCR6, KCNJ8, FBLN2, FAM216B, SFRP1, FAM180A, C7, COL23A1, VSTM2L, GJC1, HAMP, MYOZ1, HRH2, MYH6, GRIP1, DBNDD2, ALDH1A2, VPS13D, TUBA3D, GPT, SMCO1, GPR3, PFKM, DSC1, GCK, MYL7, TBX5, PHACTR1, NTM, TWF2, MARCO, MAEL, LRRC2, SLC35G1, CFH, KCNA5, GSG1L, FHL2, AKAP3, CHGB, TM6SF1, NLGN4X, GUCA1C, COL9A1, IRX6, ASB2, FCGR3A, SMTNL2, PINK1, SLC25A34, NCEH1, ITGA9, SLX9, PDP1, NPPA, GIPR, ASIP, CPTP, KLHL34, GJA5, COLEC11, EPHA4, SLC5A12, EDNRA, LPL, ASPG, VASH1, NANOS1, GCAT, RASSF8, GPR183, PRSS35, BDNF
